Paper: PMC10547010
Gene lists read by software from the paper's tables and supplementary files (Rummagene). Names were converted to human gene symbols, whatever the organism studied; row order is not kept.

Column: Table_3.XLS-Table_S3_Differential_genes_Inf-Unnamed_1
Caption: Click here for additional data file
Genes (68): ACTA1, ACTA2, ADAMTS1, ALPL, ANGPTL1, ANGPTL2, ANXA1, ART1, ATP5IF1, C1QB, C1QC, C1S, CALB1, CCL19, CCL26, CCN5, CDKN1A, CHAC1, CHRNA6, CMKLR2, CNN1, COMP, DDIT4, DPEP2, ELN, EOMES, FAM193B, FBLN2, FKBP10, FOXG1, FOXI1, GADD45G, GBP1, GCNT3, GLT8D2, HEBP1, HSPB7, HTR1B, IFI27L2, IFIT5, INPP5J, LAMB3, LBP, LUM, MAT2A, MC5R, MSMB, MUSTN1, MYLK, NDRG4, PDK4, RASD2, RBM41, RNASE6, RXFP2, S100B, SAMD9L, SCNN1B, SCNN1G, SEMA3B, SERPINF1, SLC25A29, SMPX, SULT1C3, TMEM213, TNNC2, TPPP3, ZBTB32
